Paper: PMC8920271
Gene lists read by software from the paper's tables and supplementary files (Rummagene). Names were converted to human gene symbols, whatever the organism studied; row order is not kept.

Column: ppat.1010295.s011.xlsx-proteinGroups-Gene_Name
Caption: Fig 6A and **S2 Table**  Host proteins interacting with p21 protein in A549 cells tested by mass spectrometry.(XLSX)  Click here for additional data file
Genes (1104): AARS1, ABCE1, ABCF1, ABCF2, ACADM, ACIN1, ACLY, ACOT9, ACTA1, ACTA2, ACTG1, ACTL6A, ACTN1, ACTN4, ACTR2, ACTR3, ADAM10, ADD1, AFG3L2, AGK, AGPS, AHNAK, AHNAK2, AHSA1, AIFM1, AIFM2, AIMP1, AIMP2, AKAP13, AKAP17A, AKIRIN1, AKR1B10, AKR1C1, AKR1C2, AKR1C3, ALDH1A1, ALDH1B1, ALDH3A1, ALDH3A2, ALDH3B1, ALDOA, ALYREF, ANP32A, ANXA2, ANXA5, AP1G1, AP1S1, AP2A1, AP2A2, AP2B1, AP2M1, AP3D1, APOL2, APRT, ARAF, ARCN1, ARF4, ARF5, ARHGDIA, ARHGEF28, ARID2, ARL6IP4, ARPC1B, ARPC2, ARPC3, ARPC4, ARPC5, ASPH, ATAD3A, ATF2, ATP2A2, ATP5F1A, ATP5F1B, ATP5PB, ATP5PD, ATP5PO, B3GALT6, BACC1, BAIAP2L1, BASP1, BBX, BCAS2, BCL11A, BCLAF1, BICRAL, BLVRB, BPTF, BRD7, BRD9, BUD31, C12orf43, C19orf33, C1orf35, CA12, CAAP1, CACNA2D1, CACTIN, CAD, CALM3, CALU, CANX, CAPN1, CAPZA1, CAVIN1, CBR1, CBX3, CBX4, CCDC124, CCDC47, CCDC59, CCNK, CCNL1, CCNQ, CCP110, CCT2, CCT5, CCT7, CD109, CD2BP2, CD44, CD55, CDH1, CDK1, CDK10, CDK11B, CDK12, CDK9, CEACAM6, CEP97, CFAP20, CFAP53, CFL1, CGN, CHAMP1, CHCHD3, CHD1, CHD2, CHERP, CHMP4B, CHP1, CLINT1, CLTA, CLTB, CLTC, CNBP, CNP, CNTN1, COPA, COPB1, COPB2, COPE, COPG1, COPZ1, COQ5, COQ8B, CORO1B, CP, CPS1, CPSF1, CPSF4, CPSF6, CPSF7, CREB1, CRIP2, CSNK2A1, CSNK2B, CSRP1, CSRP2, CSTA, CTCF, CTNNA1, CTNNA2, CTNNB1, CTNND1, CTTN, CTU1, CUX1, CWC22, CWC25, CWF19L2, CYFIP1, CYP24A1, CYP2S1, DAP3, DARS1, DBN1, DCAF13, DCD, DCTN2, DCTN4, DDX17, DDX18, DDX27, DDX28, DDX3X, DDX3Y, DDX41, DDX46, DDX52, DDX60, DECR2, DEK, DHRS7B, DHX15, DHX16, DHX35, DHX37, DHX8, DHX9, DIPK2A, DKC1, DKK1, DLST, DNAJA1, DNAJA2, DNAJB11, DNAJB12, DNAJB6, DNAJC10, DNAJC21, DNAJC25, DNHD1, DNM2, DNTTIP2, DPM1, DPYSL3, DRG1, DSC1, DSG1, DSG2, DSP, DSTN, DTWD2, DTX3L, DYNC1H1, DYNC1I2, DYNC1LI2, DYNC2I2, ECHDC1, EDRF1, EEF1A1, EEF1B2, EEF1D, EEF1E1, EEF1G, EFHD2, EFTUD2, EGLN1, EIF1AX, EIF2AK2, EIF2B2, EIF2S1, EIF2S2, EIF2S3, EIF3A, EIF3B, EIF3C, EIF3D, EIF3E, EIF3F, EIF3H, EIF3I, EIF3K, EIF3L, EIF3M, EIF4A3, EIF4E, EIF5A, EIF5B, EIF6, ELAVL1, ELOA, ELOB, EMD, EMG1, ENO1, EPB41L4B, EPB41L5, EPRS1, ERAL1, ERCC3, ERO1A, ESF1, ESYT2, ETFA, ETFB, ETV3, EWSR1, EXOC1, EXOC2, EXOC3, EXOC4, EXOC7, EXOSC3, FABP5, FAF2, FAM120A, FAM161A, FAM204A, FAM32A, FAM76B, FAR1, FARSA, FARSB, FASN, FBL, FCF1, FHL2, FIP1L1, FIZ1, FKBP11, FLII, FLNA, FLNB, FLOT1, FLOT2, FMNL2, FMR1, FOLR2, FOS, FRG1, FTSJ1, FUNDC2, FXR1, FXR2, G6PD, GADD45GIP1, GALE, GALK1, GAPDH, GAR1, GART, GATD1, GCLM, GCN1, GFPT1, GIGYF2, GLG1, GNAI1, GNAI2, GNAI3, GNAS, GNB2, GNL3, GNL3L, GPATCH4, GRWD1, GSPT1, GSTK1, GSTP1, GTF2B, GTF2H2C, GTF2H3, GTF2I, GTF3A, GTPBP4, H1-10, H1-2, H2AC12, H2AZ2, H2BC11, H2BC13, H3C1, H3C15, H4C8, HACL2, HADHB, HDLBP, HELLS, HERC5, HLA-C, HMGB1, HMGXB4, HMOX1, HNF1B, HNRNPA0, HNRNPA1, HNRNPA2B1, HNRNPA3, HNRNPAB, HNRNPC, HNRNPD, HNRNPF, HNRNPH1, HNRNPH3, HNRNPL, HNRNPM, HNRNPR, HNRNPU, HP1BP3, HSD17B10, HSD17B11, HSD17B12, HSP90AA1, HSP90AB1, HSPA1B, HSPA1L, HSPA2, HSPA5, HSPA8, HSPB1, HSPD1, HSPH1, HTRA1, IARS1, IDH3A, IDH3B, IGF2BP1, IGF2BP3, IGFBP3, IK, ILF2, IMP3, IMP4, IMPDH2, INF2, INKA2, INO80B, IPO9, IQGAP1, IRS2, ISY1, ITGAX, JAK1, JUNB, JUND, JUP, KARS1, KLF10, KLF16, KLF4, KNOP1, KPNA1, KPNA2, KRT1, KRT2, KSR1, KTN1, LACTB, LANCL1, LARP1, LARP4, LASP1, LDHA, LDHB, LETMD1, LHX9, LIMCH1, LIMS4, LMCD1, LMNA, LMNB1, LMO7, LOC102724594, LPGAT1, LPP, LRPPRC, LRRC47, LRRC59, LRRFIP2, LSG1, LTBP1, LTN1, LTV1, LUC7L, LUC7L2, LYAR, LYZ, MACROH2A1, MAGEA2B, MAP1B, MAP2K3, MAP4, MAP7D3, MAP9, MARK2, MAT2A, MATR3, MCM7, MCRS1, MDK, MECP2, MED1, MED15, MED17, MED20, MED21, MED24, MED27, MED30, MED31, MED4, MED7, METAP1, METTL15, METTL17, MFAP1, MGST1, MICU1, MICU2, MINDY4, MISO1, MISP, MORF4L2, MPDZ, MPRIP, MRE11, MRM2, MRPL10, MRPL16, MRPL37, MRPL38, MRPL4, MRPL40, MRPL45, MRPL46, MRPL47, MRPL48, MRPS17, MRPS18A, MRPS18C, MRPS2, MRPS23, MRPS26, MRPS27, MRPS31, MRPS34, MRPS35, MRPS7, MRPS9, MSH2, MSH6, MSMO1, MSN, MTDH, MTHFD1, MTPAP, MTUS1, MTX2, MUC5AC, MVP, MYH10, MYH11, MYH14, MYH9, MYL1, MYL12A, MYL12B, MYL6, MYL6B, MYL9, MYO18A, MYO1B, MYO1C, MYO1D, MYO1E, MYO5C, MYO6, NACA, NAP1L1, NAP1L4, NAT10, NBR1, NCAM2, NCBP1, NCKAP1, NCLN, NCOA7, NDUFB10, NDUFS8, NFX1, NGDN, NHP2, NIFK, NIPSNAP1, NIPSNAP2, NKAP, NME4, NNMT, NOC4L, NOP16, NOP56, NOP58, NOSIP, NOSTRIN, NPM3, NQO1, NR3C1, NSA2, NT5E, NTPCR, NTS, NUBP2, NUCLEOLIN, NUDC, NUDT21, NUDT5, NUFIP1, NUFIP2, NUMBL, OLA1, OS9, OSBPL8, OSTC, OTUB1, OXA1L, P4HA1, P4HA2, PABPC1, PABPC4, PABPN1, PAICS, PARD3, PARP1, PARP9, PAXBP1, PBXIP1, PCBP1, PCK2, PCNA, PDCD6, PDGFD, PDIA3, PDIA4, PDIA5, PDK3, PDLIM5, PDLIM7, PECR, PES1, PFKL, PFKM, PFKP, PGAM1, PGAM5, PGD, PGK1, PHB1, PHB2, PHF6, PHLDB2, PIP, PKM, PKP2, PKP3, PKP4, PLAUR, PLCD3, PLEC, PLEKHA7, PLRG1, PLS1, PNKD, PNO1, PNPLA6, POLDIP2, POLR1A, POLR1B, POLR1C, POLR1E, POLR1F, POLR1G, POLR2B, POLR2E, POLR2H, PON3, POR, POTEE, POTEF, POTEJ, POU2F1, PPFIA1, PPIA, PPIB, PPIG, PPIL1, PPIL3, PPIL4, PPP1CB, PPP1CC, PPP1R12C, PPP1R9A, PPP1R9B, PPP2CA, PPP2R2A, PPP3CA, PPT1, PRDX6, PRKCSH, PRKD2, PRKDC, PRKRA, PRMT1, PRMT5, PRPF19, PRPF4, PRPF40A, PRPF6, PRPF8, PRPS1, PRPSAP1, PRR13, PRSS1, PSIP1, PSMA3, PSMA4, PSMA6, PSMA8, PSMC1, PSMC3, PSMC4, PSMD10, PSMD11, PSMD12, PSMD13, PSMD4, PSMD6, PSMD8, PTBP1, PTCD3, PTDSS1, PTMS, PUF60, PURA, PYCR3, QPCTL, RAB10, RAB11A, RAB11FIP2, RAB11FIP5, RAB18, RAB1A, RAB7A, RAB9A, RABL6, RAI14, RALA, RAN, RANBP1, RAP1B, RAPH1, RARS1, RASAL2, RASSF9, RBBP4, RBBP6, RBFA, RBM14, RBM15, RBM22, RBM25, RBM27, RBM42, RBM8A, RBMX, RBMX2, RCL1, RCN1, RCN2, RDH11, RFC1, RFC2, RFC4, RHOC, RHOF, RHOG, RIOK1, RIOK2, RNF213, RNH1, RNPEP, RNPS1, RPA1, RPL10, RPL10A, RPL11, RPL13, RPL14, RPL15, RPL17, RPL18, RPL18A, RPL21, RPL22L1, RPL23A, RPL24, RPL26, RPL27, RPL28, RPL3, RPL30, RPL31, RPL32, RPL34, RPL35, RPL37A, RPL5, RPL6, RPL7, RPL7A, RPL8, RPL9, RPLP2, RPS10, RPS11, RPS13, RPS14, RPS15, RPS15A, RPS16, RPS18, RPS19, RPS2, RPS20, RPS23, RPS24, RPS25, RPS26, RPS27, RPS3, RPS3A, RPS4X, RPS4Y1, RPS5, RPS6, RPS7, RPS8, RPS9, RPSA, RRAS, RRAS2, RRBP1, RRP7A, RSBN1L, RSL1D1, RSU1, RTCB, RTN4RL2, RUBCN, RUVBL1, RUVBL2, S100A11, S100A8, S100P, SACK1H, SAFB, SAFB2, SAMHD1, SAP30BP, SART1, SCO1, SCO2, SDAD1, SDCBP, SDF4, SEC13, SEC22B, SEC23A, SEC31A, SEC62, SEPTIN11, SEPTIN2, SEPTIN9, SERPINB12, SET, SF3A1, SF3B1, SF3B2, SFN, SFPQ, SFSWAP, SFXN1, SFXN4, SGPL1, SHB, SHFL, SHTN1, SKP1, SLC1A5, SLC25A10, SLC25A11, SLC25A22, SLC25A4, SLC25A5, SLC25A6, SLC45A2, SLC7A5, SLTM, SLX9, SMAD2, SMARCC1, SMARCD1, SMARCE1, SMNDC1, SMOC1, SMU1, SMYD3, SNRNP200, SNRNP35, SNRNP70, SNRPA, SNRPB2, SNRPD1, SNRPD2, SNRPD3, SNRPN, SNW1, SNX33, SON, SOX30, SPECC1, SPECC1L, SPG11, SPOUT1, SPTAN1, SPTBN1, SRC, SRP14, SRP72, SRPK2, SRPRB, SRRM1, SRRT, SRSF1, SRSF10, SRSF11, SRSF3, SRSF5, SRSF6, SRSF7, SRSF9, SSBP1, SSR3, SSR4, SSRP1, ST13, STAT1, STAU1, STEEP1, STIP1, STK39, STON2, STT3B, SUCLG1, SULT1A4, SUPT16H, SVIL, SYNCRIP, SYNGR3, SYNPO, TAF1, TAF10, TAF11, TAF12, TAF15, TAF2, TAF4, TAF5, TAF6, TAF7, TAF8, TAF9, TAGLN2, TALDO1, TASOR, TBC1D10B, TBCB, TBL1XR1, TBP, TCOF1, TCP1, TFAM, TFIP11, TGFBI, THOC1, THOC2, THOC6, THRAP3, THSD7A, TIMM44, TIMM50, TIMMDC1, TJP1, TLN1, TM4SF19, TMA16, TMCO1, TMED10, TMED4, TMEM33, TMOD2, TMPO, TMT1B, TNPO1, TOP1, TOP2A, TOP2B, TPI1, TPM1, TPM2, TPM3, TPM4, TRA2A, TRAF2, TRAF4, TRAP1, TRIM14, TRIM21, TRIM25, TRIM31, TRIM4, TRIM5, TRIM6-TRIM34, TRIOBP, TRMT10C, TSFM, TSGA10, TSLIG3A, TSLIG3C, TSR3, TUBA1C, TUBA4A, TUBAL3, TUBB, TUBB3, TUBB4A, TUBB4B, TUBB6, TUBG1, TUFM, TUSC3, TUT7, TWF1, U2AF2, UACA, UBA1, UBA2, UBTF, UCHL1, UGDH, UGP2, UHRF2, UNC45A, UPF3B, UQCC5, UQCRC2, USO1, USP16, UTP11, UTP14A, UTP15, UTP20, UTRN, VANGL1, VASP, VEZF1, VIRMA, VPS35, VWA8, WASHC5, WDR33, WDR44, WDR77, WDR82, WDR83, WIZ, WTAP, XPO1, XRCC5, XRCC6, YBX1, YLPM1, YTHDC1, YWHAB, YWHAH, YWHAQ, YWHAZ, YY1, ZBTB7A, ZC3H13, ZC3H14, ZC3H15, ZC3HAV1, ZCCHC4, ZCCHC9, ZFP36, ZFP37, ZFP64, ZFX, ZKSCAN5, ZNF143, ZNF207, ZNF24, ZNF346, ZNF444, ZNF512B, ZNF593, ZNF629, ZNF638, ZNF787, ZNFX1, ZNHIT6, ZSCAN21, ZSCAN5A
